Paper: PMC5078799 (part 3 of 7)
Gene lists read by software from the paper's tables and supplementary files (Rummagene). Names were converted to human gene symbols, whatever the organism studied; row order is not kept.

Column: srep35815-s3.xls-miR-4763-5p_Summary-II_DIANA_microT_predicted_targets
Caption: Supplementary Excel File 2 (Dataset 2)
Genes (1470): LMF1, SLC11A1, SYT8, DMPK, FOXP2, SIK3, MSC, ARNT2, HDAC6, ZBTB16, SMDT1, NBPF15, ELF3, SH2D3C, NUP43, ZNF76, KIF21B, IFT81, PIP4K2C, DYRK2, PAK6, SNAP29, IDE, RTN4R, ZC3H4, KCNIP2, CFAP77, EDARADD, KIF9, KIAA1755, MMAB, ENTREP2, ANKRD11, THEM5, ADCY1, NOL9, RFX4, CHRNB2, GALNT8, NHLH2, APOL3, SPATA6, FAM219A, MBTPS2, FCSK, CENPO, MAMDC4, CYP4F12, ATCAY, RGS14, GZMH, SERTAD2, CRCP, HSD17B13, TTC38, ZNF608, DOCK3, FKBP5, DSCAM, UBXN10, WNT9B, NDST1, PBX2, SHROOM2, C8orf74, LRRC19, LMCD1, MMS19, BSDC1, GNAO1, EDN1, GGN, KREMEN1, SERPINF2, LTBP1, CTSS, ARHGAP30, EVPLL, EFTUD2, MED29, ZBTB8B, MED18, LHPP, RPS9, ZNF391, MYO19, ATAD2, IGF2BP1, TBC1D2B, LOXL4, RBMX, LAX1, SAMD14, ZFYVE26, ICOSLG, MYL7, PHF21A, CREB3L2, C1orf115, HSPB7, ACP2, ITFG1, FAM167A, KCNC1, GSTK1, AZIN2, DDX54, OR5L1, CCDC74B, SNN, DHODH, FAM8A1, TYSND1, ADPGK, RFWD3, DHRS4, PDGFD, PREX1, TMEM120B, ITGA9, WBP1L, MKS1, HP, SNRNP27, PSMA2, RGL4, TRAPPC8, PTPN6, TEKT4, MC2R, LARS2, CGAS, CHST11, CNOT3, KANK4, INKA2, PLEKHM1, USF1, SCUBE2, PCDHAC1, IFITM10, MPP2, PLXNA2, RIC8B, NAA60, DOT1L, TTC39A, QRSL1, PPP1R12B, ARHGEF40, PPIL6, HTRA3, SMARCC1, DDX11, F2RL1, KRABD3, PARP14, ADAMTS13, STUM, TMEM80, DDX5, DAB2IP, MARCHF4, PRR12, RUSF1, CAND2, TMEM63A, RAPGEF3, TTC23, CXCR5, TDRD12, ECEL1, HDGF, STEAP3, TCTN1, MKRN1, PSMG4, EPN3, SREBF1, ERC2, SMAD3, EZH1, NOL6, SYNPR, RASGRF1, RBSN, CHST3, CCDC3, TAF1C, ING5, MXRA7, RRM2, DMBX1, PRMT5, SUSD6, FURIN, MEGF6, ASB9, PTPRG, DZIP1L, RPS29, ATP2C2, QPRT, NLRP1, GLP1R, SLC5A10, RRP1, PROM2, KRTAP13-1, TLL1, MARCHF8, SPRY3, TRDMT1, VTI1A, NCR3LG1, CD302, TPBG, FAM151A, PDE4C, SLC2A3, GPS1, COG4, ZNF623, WDR74, NCBP2, NMNAT3, SORCS2, TRPV1, SRGAP3, NGEF, DHRS4L2, MTX2, TEP1, ZNF891, LRTM2, SF3B2, GPRC5C, ADCY6, ZG16, DHDH, TIPIN, TBX19, ADAMTS16, PRICKLE2, ANKRD27, FAM114A2, BCAR1, BMF, ZFYVE19, SLC25A45, DNAJC18, TRAK2, PKLR, SSBP3, ITGB6, NBPF14, DEPDC1, VHL, LMX1B, ARHGEF9, SYS1, SUN2, THRA, EVI5L, SFSWAP, ELOVL6, SH3BP2, NXN, PANK2, ADAT1, ATG16L2, PLA2G2F, PNPT1, SLC35E1, CXCR6, RANBP1, LRIT2, NFAM1, SUV39H1, CRY2, NRBP2, EEIG1, COL9A2, LPIN3, BCL9L, F11R, FOXL1, NUTM2G, CDK9, INO80, USP14, CRAT, GPI, TCN2, PLEKHG4, SOCS3, ELOF1, SETBP1, PCSK5, XYLB, FLNB, SLC34A2, ANKUB1, SMURF1, GNB1L, SH3TC1, SEC61A1, PER1, C22orf39, RUFY4, NUP85, HMX1, ERC1, C1QBP, INPP5B, NSD3, SMIM21, FLNA, CDCA3, MT1X, DDI2, SAMD4A, SEMA7A, ZNF592, GTPBP1, POLD4, SOX8, PYGO2, IDS, SCRN1, INSYN2A, RXRB, SERF2, ABHD12, OPN4, RFC5, GRAP2, LEMD2, MOB1B, ALS2CL, IDH2, C1orf216, IL10RB, ZNF276, CD83, POP4, UBTF, COL11A2, RGPD2, GABRB2, NDE1, ALPL, FBXW8, UGT1A7, UROC1, SOX4, ACP5, KIF1A, CBARP, COQ6, SYAP1, HYOU1, NPLOC4, TMEM108, NDRG1, TMEM200C, RBM38, CYB561A3, CPM, BORCS8, AHRR, IRF1, TTC9C, SLC30A8, ATE1, TTLL12, PFKFB4, KCTD4, TEX261, COL20A1, MAP6, MLLT6, PI4K2A, APBB3, ZNRF2, SOX11, TMEM175, ALS2, EIF2S3B, DGKD, NAV2, EPHB3, STRC, THEM4, POTEC, DPP8, TLCD3A, LSM11, ZDHHC5, TAF5L, TARBP2, ZFR2, PLA2G15, RAPGEF1, ELFN2, EFNA3, HOXD4, RNF4, MTA1, ADAM12, ARHGEF10, TMEM229B, KRT80, LBP, PHB1, NR4A2, ESRP2, ITPKB, GJB5, ELP5, MINDY1, C16orf54, PCYT2, TRAF3IP2, DHX57, SLC8B1, COLGALT1, MED12L, RAB11FIP4, ZNF445, UFSP2, ZBTB40, TMEM270, INF2, DDX51, PRXL2B, PNMA5, PLPPR5, SH3RF3, LTB4R2, NISCH, DDX25, CYP2W1, LTA4H, MPPED2, ITSN2, OTUB1, HNRNPA1, CAMKV, MMP24, ALPK3, NFATC2, SETD2, SNX29, OPA3, TTBK2, ADAMTSL2, LRPAP1, DAG1, CORO2A, JMJD8, SLC18A2, VAC14, HTRA1, CDC14B, B4GALT1, CRAMP1, AFAP1, STRN3, TIGIT, TNFSF18, PLEKHG2, DLG1, NBPF3, TMEM239, MTUS1, MED15, ERRFI1, LSM4, SRARP, DGKB, UCK2, KIAA1614, SFXN5, RNF43, KMT2C, ORMDL1, RNF44, CLXN, WDR82, F7, CDC42EP2, LPGAT1, GPRIN2, LRRC46, SRSF7, BRINP2, GCC1, LY9, RAB3B, LRRC8A, ABHD17A, SZRD1, ZFP28, GUK1, REPS2, CLASP2, GGA2, SEMA5B, ZFYVE28, APC, FOXP4, PLEKHA7, ST8SIA2, RAB37, ALPI, PTK7, SCAPER, GPM6A, CASK, CCNL2, TEX22, SF3A1, HNF4A, IL27RA, SYNRG, TCL1B, FCN2, LIMD2, XCR1, CELF4, ZNF318, SETD4, IMP3, SRL, RUBCNL, SMIM12, APAF1, S100PBP, BRF1, POC1A, HEATR9, DUSP19, MAPK1, EEFSEC, P2RX6, PTPRU, PLD2, KIRREL1, PLXDC1, ASB10, STMN3, LIPG, PIANP, ANKH, TMEM9, CBFA2T2, DPF3, CPEB1, CHURC1-FNTB, ATP10A, SAXO1, RABL2B, OR8I2, TIGD5, ZZZ3, LIFR, CNTN3, WNT9A, TMEM132A, SMG7, ATP8A1, ZNF557, CDH11, GMPR2, ABL2, LVRN, CNOT9, EHMT1, AGO2, MYO5C, RNASE13, GTF2IRD2, THEM6, RAB3D, SPIN3, VWA3A, KANK1, FCHSD1, HGH1, FAAP20, TNFRSF1B, MEP1A, TRANK1, CLN8, CCR1, MAX, SNX27, CDK5RAP2, NAV3, PTCD1, SDHAF2, KLF15, PLEKHA5, DGKE, KCNH6, DPYSL2, KCNJ2, FGL2, CNTNAP2, ZC3H7B, ABCC3, FSAF1, ZBTB47, COMMD5, HNF1A, CACNB3, SSH1, FKBP15, RFC2, COG8, EME2, DNAH3, MYO18A, ADAMTSL1, TTLL11, SCN4B, MBP, FAN1, LDLRAD2, GFM1, CYB561, CCDC74A, WDR62, NIBAN2, GDPD5, KIF1B, KDM2A, BCL2L15, FHIP2B, GMPS, AP4E1, MYO18B, TSHZ3, LNX1, GPR107, BACH2, SH2D7, ARHGAP4, ERAL1, SPTB, BBX, TRIM59, CEP164, CA7, BCAS1, MIER1, CARD9, LPIN2, HMGCS1, ASB1, PCDH12, DPF2, TMEM45B, ADAM22, SCN5A, KRTAP10-6, SRSF11, TSLIG3B, FAM170B, INO80D, TESK2, KIF26B, TNRC6B, GLYCTK, LCMT1, FRMPD3, CHMP4B, HSPG2, B4GALT7, COL4A6, B3GNT9, GSG1L, SELENOT, OLFML2A, RFNG, NCS1, ADAM8, ANKRD39, BARHL1, BAIAP2L2, PTPRN, PPARD, BRSK2, DOLPP1, EMC3, PLCH2, ZNF516, PSMD3, RASGRP2, EIF4EBP1, EPHA10, MKNK2, NAGLU, ZNF226, CLEC4F, IYD, SLC9A8, ZFTRAF1, HDAC11, CYCS, KIAA1958, SNX13, SHBG, SLC25A24, IL10RA, IGDCC4, CD209, FLAD1, DPP9, PELI3, PLET1, ARHGAP44, C10orf53, BORCS8-MEF2B, SMARCD3, ADAMTS14, EPHA8, TRIO, SORD, YDJC, HSPA12A, F10, FAM204A, STYXL1, KCNQ2, AGO3, PIF1, CCDC85C, NPL, DCLK2, LAMTOR3, KCNMB1, MAPK3, CCDC170, ZNF90, MED26, CNPY3, ZNF394, NRGN, SCARB2, NSMF, PPIE, POU5F1B, OGDHL, TNS2, NFIB, TMEM25, TLK1, HSF4, AFG2B, FXYD4, PLEKHG4B, KDM3B, XKR8, SLC25A34, RHBDD3, ANKRD23, RASSF1, ATAD3A, ATXN7L3, IQCJ, CEP104, NOL12, RPS4X, DNMT1, RAB3IL1, NEBL, ADCYAP1, GADD45G, TINAGL1, SP140L, TKFC, MMP19, FANCG, BRPF3, DOP1B, CYP4F22, EPN2, PAX7, ESPL1, CTXN1, BCR, MBD1, TMED9, PDGFB, ERICH1, PABPC4, LIPA, SPOUT1, ERFE, TMEM248, TP73, TGFBI, SVOP, VGLL4, HDGFL1, POP1, U2AF1L4, WDR19, UBN2, MAPK8IP1, ADCYAP1R1, ERVFRD-1, TTC14, FRAS1, TRRAP, CELSR2, TAB1, UTP4, PPM1F, HCN3, SORCS3, KIF6, RPL28, DIP2B, FERMT3, RPS3, FITM2, UBE2Q1, TREM1, LMNA, PITPNM3, RPRD1B, CHD3, USP6, RAD1, NEURL4, KLF17, ZNF774, PAQR4, MAPK8IP3, PSME3IP1, ARID5B, PARD6G, UBE2I, PROX1, RPUSD4, POU3F2, NADK2, PRICKLE4, C1orf159, TRIP12, ZNF793, SYNDIG1L, STK32A, BDH2, SLC30A2, MYH9, RANBP6, DPH1, GOLGA1, MGAT4B, CACNB1, SCAMP2, FOXK1, LDB3, VPS37D, RAB43, MORN1, PCSK7, METTL8, PLLP, GRIN2C, NEURL1, HS3ST3B1, USP30, PTX4, OTUD7A, HIVEP3, NADSYN1, DOK3, SLC16A1, GPR153, ELF5, ZNF528, NFATC3, CHMP6, CCAR1, MTMR3, CBX7, ZG16B, CNTN2, ITGAL, BUD23, ESPN, A4GALT, SLC2A14, NUDC, MPI, ACACB, UBR4, PABPC1L, NMT1, CHRD, TSPAN17, PISD, TRIM68, CDON, AGK, CACNA1I, FTO, CDK12, ZNHIT3, FAM168A, POFUT1, RMDN1, RFX1, DDHD2, SH3BP5, MICU1, GDF5, DAGLA, EFNB3, GABBR2, RDX, PDE6B, SSH3, CFAP97D1, IL33R, GGT7, FLYWCH1, TPGS2, SV2A, SETX, RNF111, GIPR, LRRK1, KATNIP, DIS3L2, INPP5K, ABCC12, MIMS2, CEACAM19, PTGES2, COL6A6, SART3, GMPPB, PLCXD1, SPOCK2, PATJ, ZBED1, CBX8, DCANP1, LAT2, SH3BP1, CD160, IL6R, TXNRD1, THUMPD2, SNAP47, RNF213, TMEM143, ARC, CDAN1, CTTNBP2, PAEP, SPATA33, GCFC2, PXN, HECA, KLHL6, CCDC27, USP43, TTLL10, FRMD8, PITPNM2, NUP98, HIC2, CLUH, CHTOP, COMP, DOCK2, CAMK2A, PAFAH2, EYA3, MRPL21, PLCB2, TCF20, LCN6, GIMAP6, PCDH10, PLIN4, ISM2, INTS9, HIVEP2, GLIPR2, PRDX1, RNF187, EMC8, AMT, GRHL3, GDNF, HR, MCCD1, BSN, SLC7A6, RC3H2, ILDR2, CANT1, RASL12, DOCK10, ST8SIA4, AKAP1, ITSN1, LYRM1, TNRC6C, OTUD5, MAP1LC3A, NOMO3, GDF2, NCOR2, RBM47, ATXN10, TTC12, LTBP2, SLC9A5, ATL3, OTULIN, EIF2S2, RPS15A, XPO1, TET1, CA10, BTBD7, TTYH3, GOLGB1, MKI67, CFLAR, HAO1, WNK2, SMARCC2, RPL7L1, ZNFX1, PLEKHG3, MPPED1, JUP, MICALL1, EDA, ARHGAP27, ADCY2, AKAP6, FBXO41, MCOLN2, ADGRF3, PYGO1, FAM180A, FOXN3, SLC66A2, VSX2, SNAPIN, XBP1, GBGT1, GTF3C1, ZBTB20, TRMT5, ZNF335, CFAP263, CDX2, FBXW2, PLA2G4E, ABCA12, ORM1, MGA, RTEL1, KCTD15, UPK1B, EPHB1, ARHGAP35, LRRC14, SENP5, TMPRSS13, NUMBL, IRGQ, RETREG2, PADI1, MED22, PROSER3, BMP1, TCEAL5, DUSP18, MUL1, TMEM72, SPPL3, GOSR1, FAR1, ABHD1, CYB561D1, USH1G, UPK1A, SLC22A6, ABHD14A-ACY1, ZNF629, PDCD1, ATP6AP1, HEMK1, IFT22, FAM222B, NSD1, AVPR1B, NDRG4, LINGO2, ZNF207, RAB30, SMIM29, CDH8, AARD, CRB1, NBPF20, PRAP1, DHRS12, RNF31, ZFHX2, PLPPR2, HM13, RPS6KA1, DRICH1, SULT1A2, SYT9, ALDH1A2, PTPN14, TRIM46, DHDDS, NECTIN1, FANCC, SMARCD2, GPC1, BCL2, C2CD3, AP5S1, FNDC5, NAA40, PDK4, NONO, AGER, CGGBP1, SHPRH, ATF6, POU5F1, FAM193A, SCAMP4, C8orf82, RTL10, APH1A, CRTC1, EIF3I, IFNAR1, ISY1-RAB43, PHLDB1, CDRT4, LRRC27, SYNDIG1, VWA5B1, LYPLA2, NFYC, KLK2, MYCBPAP, CASZ1, TMTC2, MNT, CRELD1, SRCAP, CBX2, MIGA2, OLFML2B, ZNF787, TMEM150C, ATXN2L, LUM, CPXM1, RPN1, POFUT2, GPATCH2L, ATXN2, TSPYL2, TMEM87B, HNRNPLL, SPTY2D1, UTP25, DMD, CCNL1, FXYD6, C10orf105, NOMO2, SLC27A4, UBE2J2, DCHS1, DAPP1, RGS12, PREB, TBC1D10A, IL16, GATD3, MYO5A, EPG5, TRAPPC2L, RAPGEF6, TMCO4, CHTF18, LRCH3, SHMT2, ARL4C, CD5, NFKBIB, MOB3C, TRABD, XPNPEP3, SLC38A6, TTLL6, FBN2, TLE1, NOAZFP, TOP3B, CLPTM1, IP6K3, RPS6KA3, NKAIN1, FBLIM1, C19orf25, TMEM52, POLE, LSM12, ZDBF2, PODXL, SYTL1, RBPMS, GOLM2, TSNAXIP1, POU2F1, EGLN2, SSRP1, AKT2, ADCY7, KDM7A, CIBAR1, COLQ, PPP2R5D, MAPKBP1, PAX5, CELF2, DHX35, CDHR1, ARL1, RPP14, CELF6, VDAC2, TRIOBP, ZNF555, RASA4, POM121C, CLCNKA, CCNI2, FTSJ3, CTIF, SFI1, RRAD, TCEANC2, PCYOX1L, ZNF821, RHOXF2B, DRC12, MLXIP, PPP1R21, STAT5A, HEYL, USP9X, MRPL2, MDM4, ANKS1A, CCDC88A, KNOP1, STX8, TNFSF14, THSD4, PKP1, RSPO2, ASCC2, ZNF517, BNIP3L, TBC1D3H, ZNF205, TEKT2, LEMD1, B4GALT2, EVC2, TWF2, KLF5, ECSIT, TVP23C-CDRT4, NDUFAB1, RBM24, GPATCH1, EID2B, SDK2, SIGLEC10, SUMF2, HOXC12, DTNB, PCSK2, EMILIN3, MEDAG, GRIN1, POLR3H, LONP1, NOTCH4, MAVS, MORN2, GFRA2, N4BP3, WDR31, APBA2, MBNL3, TMEM235, PRKN, RADIL, ACADVL, PRSS53, SLC30A3, TBC1D28, ZFAT, ZNF285, NDEL1, SLC25A12, FGD3, MRRF, UBFD1, FUT1, ABHD8, NCAPD3, FAXDC2, RND2, CINP, SMYD4, CDKN3, NTN1, ZNF773, ARHGEF12, NBPF10, NFE2L1, NR1I2, NSD2, MCAT, ARFRP1, CCDC142, STX1B, LRRC69, CRTC3, MAB21L3, CXCR1, BDH1, FAM193B, TRAPPC2, CAGE1, SELENOI, AMDHD2, FOXQ1, TOR3A, ITGA3, CDT1, MLXIPL, SLC22A7, IL18BP, YEATS2, FRY, HUNK, ADAP1, SYPL2, XIRP1, AFF3, DGAT2L6, PDLIM7, DSC3, ACBD3, KRTAP10-10, RD3, GAK, EZH2, SCNM1, GLI2, WARS1, ALDH5A1, BRD9, IRAK1, STPG1, ATXN1L, PLSCR4, SLC3A1, PCDH15, LYNX1, TLR9, DPYSL3, PRR14L, CLCNKB, ITGB2, CUX1, SDC3, CPAMD8, TMEM131, LANCL3, MECP2, PALB2, RGS6, GRIA3, ARVCF, TRARG1, MACC1, SERHL2, PCDH19, FAT2, ADCY4, PACS2, CSPG4, EFNB1, CBY1, PRR23A, FADS6, URB1, BRD4, IMMT, PSIP1, NBEAL1, JMJD7-PLA2G4B, FAM186B, KCNK3, ALDH8A1, MEX3C, ACSBG1, FMNL3, HOPX, DNAJC2, LATS1, ZCCHC2, PAPLN, ABCC9, NATD1, CMKLR1, CCDC137, AAK1, PRP4K, KCNH3, SEPTIN5, SRXN1, ZNF337, ZNF19, DNM2, IGF2BP2, CCN4, DUOX2, USP40, KCNF1, STRN, LRP10, HSBP1, CCDC183, URM1, PASD1, FOXRED1, ABCD4, NT5DC3, RIN3

Column: srep35815-s3.xls-miR-4763-5p_Summary-III_Predicted_targets_differentially-expressed_in_PMBCs
Caption: Supplementary Excel File 2 (Dataset 2)
Genes (231): SF3B2, SMARCD2, MED22, FAM8A1, TLK1, MED15, MT1X, ZNF276, MPI, SFI1, FLYWCH1, MAPK1, CLN8, NOTCH4, SNRNP27, DDX11, CNOT3, DNM2, ANKS1A, ZZZ3, EGLN2, TRAF3IP2, PSMG4, ALS2, FSAF1, ANKRD11, MYO5A, PTPN6, RPL7L1, GMPR2, MMS19, TSPYL2, RASGRP2, SNAP47, SOX4, MTA1, ZNF318, RTL10, PRDX1, ARHGAP27, ZNF335, FURIN, OTUB1, BUD23, BMF, TGFBI, MRPL21, TARBP2, LRP10, HECA, ZNHIT3, DIP2B, BNIP3L, ARID5B, LSM12, GATD3, SLC25A45, KCTD15, AAK1, INF2, SCAMP2, MTX2, NUP43, INTS9, CBX7, GGA2, SYTL1, ZNF207, XBP1, NONO, NBPF10, FKBP15, HM13, ZNF821, RPS29, BAIAP2L2, MBNL3, BCL9L, ATXN2L, CHD3, POLD4, UBTF, APOL3, RETREG2, RBM47, ADAP1, NBPF20, IGF2BP2, SNX13, NUP85, COMMD5, PPARD, GUK1, NDRG1, MBP, IL27RA, RPS9, NDUFAB1, YDJC, MGAT4B, PLPPR2, SPPL3, RIC8B, NDEL1, PSMA2, SNN, ATL3, MUL1, USP9X, SNX29, HMGCS1, BRF1, CRTC3, REPS2, CGGBP1, UTP4, ATXN7L3, BTBD7, SHPRH, TTC9C, CCDC137, RAB43, RFWD3, RBM38, AFF3, LYPLA2, APH1A, CANT1, SELENOT, SUMF2, DOCK10, ATF6, RFC5, SERF2, PSMD3, RAB37, DHRS12, TMEM63A, MKNK2, GSTK1, SLC2A3, BRPF3, NOL6, RFNG, ST8SIA4, MKRN1, TREM1, THUMPD2, MEX3C, SLC38A6, C19orf25, TLE1, UBR4, MTMR3, FHIP2B, PFKFB4, NUP98, MAX, PPIE, LY9, TRAK2, PSIP1, FLNA, NLRP1, TMEM131, RPS15A, TBC1D10A, ACADVL, ARHGAP30, TCF20, CYCS, FOXK1, KIF1B, IDE, POFUT1, SUV39H1, UBE2Q1, DHRS4L2, SIGLEC10, HYOU1, TSHZ3, NCOR2, UBN2, SH3BP1, IRF1, STX8, ABHD12, ELOF1, RGS14, PTGES2, LMNA, NPLOC4, RNF4, SCNM1, PREX1, KATNIP, GFM1, CYB561D1, DPP9, EEIG1, LYRM1, RASSF1, ARL1, GPS1, SMIM29, ERICH1, TMEM80, RRP1, CLPTM1, SNX27, MIER1, RPS4X, FOXRED1, SH2D3C, PAQR4, DYRK2, FANCG, FAAP20, DDHD2, MIGA2, LSM4, DPYSL2, ATG16L2, NRBP2, AGK, ORMDL1, KIF21B, IDS, CBY1, PRICKLE4, DAPP1

Column: srep35815-s3.xls-miR-4763-5p_Summary-IV_Predicted_targets_within_IPA_genes_sets_and_differentially-expressed_in_PBMCs
Caption: Supplementary Excel File 2 (Dataset 2)
Genes (46): RASSF1, MIER1, BTBD7, NLRP1, CBY1, IL27RA, IDE, SNN, NONO, BMF, IDS, TLE1, ACADVL, TREM1, EGLN2, ST8SIA4, LY9, SLC2A3, ATL3, CBX7, ATF6, IRF1, KCTD15, GSTK1, TRAK2, FURIN, PPARD, ZNF207, LYPLA2, KIF1B, XBP1, RBM38, PTPN6, BNIP3L, PRDX1, TRAF3IP2, AFF3, FLNA, BUD23, GUK1, APOL3, MBP, NOTCH4, STX8, TGFBI, DPYSL2

Column: srep35815-s3.xls-miR-4763-5p_Summary-V_Genes_significantly_repressed_1_5-fold_by_miRNA_over-expression_in_HUVECs
Caption: Supplementary Excel File 2 (Dataset 2)
Genes (1408): HES2, ATG4A, C9orf78, CDC7, TAP1, VGLL4, NME6, TASP1, CCDC14, RPUSD4, GPC5, MRPL58, CENPW, IRAK1, LRRC8A, MTMR14, RPS6KA2, UBE2G2, SHANK3, FILIP1, MCM4, SNCAIP, RRS1, GINS2, PNPT1, NECTIN3, DIRAS3, MEOX2, ADISSP, IGFBP1, TMEM106C, CXCL11, SIL1, LATS2, FANCE, LRRC32, QRFPR, MCM2, USP6NL, HILPDA, ENAH, USP49, TIMELESS, CRY1, TDRD1, SPNS2, RBFA, APOD, FEN1, RAPH1, SLC25A23, ARF1, METTL13, UBE2I, FRAT2, INCENP, RASSF7, SRSF7, SH3GL1, ISG20, IFIT1, DBNL, RBM17, SDAD1, TMED4, HSD17B7, FAM20B, MED1, APOL3, IRF7, ARHGEF6, ARHGAP11A, SCD, HOXA10, MIF4GD, SDSL, MALL, PARP10, KIF22, RSAD1, RESF1, NIBAN2, SOX7, PHACTR2, CDAN1, CDK5RAP2, ARL1, GPIHBP1, HELZ2, SPAG5, ETV6, DTWD2, SOX18, APBA2, MRPS26, IGFALS, CWC25, ANKRD55, ST6GALNAC3, C17orf58, THAP10, FRYL, BLZF1, NUBPL, ASF1B, MTCP1, SCLY, RACGAP1, FKBP5, AGAP1, PRMT6, SNRNP27, COL4A6, IL18BP, SCARA3, SHMT1, UBE2L6, FOXN3, RNF213, FZD4, SELE, SLC25A25, MRRF, ENTREP3, PML, OBI1, RBBP4, HAUS4, DPYSL2, FBXL5, NELFCD, POM121C, UBR7, FAM24B, SFPQ, KLHL5, ANKDD1A, DEPP1, TRIP13, ELOVL6, NPEPL1, BACE2, YBX3, KIAA0040, NEDD8, GSDMC, HAPLN3, NUDT6, ZSCAN31, ARHGEF12, UPF2, AR, HNRNPA0, PHB1, PANK2, LONP2, AGO2, TRIM44, USP37, AGO1, PLPP6, PITRM1, KCTD12, TCEANC2, SNU13, GMPR2, ZMAT2, ATRIP, NIN, ST6GAL1, CBX2, SAC3D1, EHD2, ASGR1, CYP2U1, MED14, LSM7, CDH11, EEF1AKMT3, ARHGEF10, MED30, CASP2, MAPKAPK3, SLF2, CENPB, SDCBP2, RGS12, CBY1, RPL7L1, MTRFR, FBXO5, RSAD2, RAB3IP, BAG5, CIPC, IQCK, RAVER2, LGR6, LRRC57, SMG5, SHMT2, TCTA, CCDC178, ZC3H4, CRACD, C1RL, GTPBP3, DCUN1D3, AURKA, GCH1, SLX4, MCM7, GPR162, GEMIN4, RMI2, SQLE, BARD1, HSBP1, SYAP1, PIGN, ITGA10, MYEOV, PURB, MMP16, SNX25, RASSF2, MCMDC2, GFOD2, PSIP1, NUAK1, SNX11, SMC6, ATP6V0E2, XTBD1, MX2, SRSF4, LMNB1, TLE4, STIL, IDNK, CLDN5, EFNA1, PTGES2, SKA1, HOPX, PPM1G, TTF2, HSD17B2, HMGB3, ABHD6, UBE2C, TTC23, ATP2A2, CCL20, PCLAF, PDPR, FJX1, SPRY1, GSE1, KRT80, LCMT1, HYPK, KIF15, UPP1, SLC35B2, LDB2, GPATCH4, STEAP1, TOPBP1, PTTG1, NRBP2, LHX6, LAMTOR4, WRNIP1, ZNF207, CCM2L, MYRIP, RALY, KHDC1, ABRACL, SMAP2, SCRIB, ARHGEF3, NCAPD3, C1orf115, CXCL10, BCCIP, FLRT3, ING3, UNG, LMO4, ADARB1, H2AC20, KIF11, TYMS, RAD1, MAP4K4, FUT1, AAMDC, NTSR1, GIMAP7, SH3PXD2A, IL6, UBE2T, ARHGAP30, GALE, EPHX4, CRELD1, XAF1, MTUS1, TAL1, ELMO1, CATSPER2, NOTCH4, CXCL8, DCAF11, WDFY4, MFSD6, CFI, CXCL2, RAD23B, BEX4, NR5A2, XXYLT1, EZH2, CCDC25, HHEX, TMT1A, ARL16, ERAP2, ARMCX2, LLPH, DNAAF10, MT1H, OSBPL5, LPIN2, RPIA, MYO5C, NCBP2, NEIL3, STOM, SPIDR, CTPS1, EMD, HPCAL1, ZNF689, MND1, C4orf46, TBL1X, SF3B3, DEK, MSL1, TOMM22, ACSL5, GARRE1, RIDA, TCF19, ERN1, GRIPAP1, TEDC1, RABL2B, PLK1, KIF23, FOXP1, SLC25A28, TADA3, PHAX, CCDC86, TSR3, SGK3, FASTKD2, PCNA, IFIH1, SUMF2, SCN3B, SUV39H1, HROB, RFXAP, RNPEP, CHAF1B, FANCB, DNAJC15, CEP19, MECOM, PAQR4, DNA2, RAB31, CYB561, PIP4K2B, ARFGAP2, TMEM70, CTC1, VRK1, TMED3, POLE, LRRC14, SSH2, AARS2, KLHL8, C2orf69, GTF2IRD2B, MCM10, PRAG1, CENPK, MTFP1, TMEM267, RNF144B, FNTB, PNKD, CGNL1, STX6, VHL, CKS1B, NEB, CREB1, CCL15, SMC4, RGS7BP, MAN2A2, CENPO, CSGALNACT1, MTSS1, PPP1R13B, TRIM68, NSD3, CCDC34, RPS6KA5, BCL6B, ELP3, KIF4A, DHX35, ZNF462, EXOSC8, RUNX1T1, DUT, CCND2, TTK, CRTAC1, TDP1, FRMD3, FRMD8, PDGFD, NPAS2, ARFGEF3, SDF2L1, SHROOM3, NOP56, HAUS7, IL17D, CLIC4, RALBP1, CSTF2T, NUDT16, AK5, SRP72, PDHA1, XPO1, SH3GLB2, ANKS1A, LRP8, MAGT1, MID1IP1, TMEM97, STX11, ETS2, H2AZ1, FAM3C, CRCP, HARS2, ASRGL1, UBAC2, POLQ, AHCTF1, EXT1, WDR4, TFAM, NFATC2IP, FDX1, MAFB, PKP4, FMC1, PSMF1, CTBP1, MAP1LC3A, CFAP74, FBXW4, C9orf40, ARHGEF2, RNF138, SNRNP40, E2F2, CXCL6, C1orf54, IGF2R, ALDH1A1, FAM107A, SLC27A3, COLEC12, EHD4, ATG10, SNAPIN, LRRCC1, PURA, SEMA6B, RBM4B, ADM, NCBP3, EVI5L, SKP2, CCNA2, RNF34, ZBED8, CCNA1, EIF1AX, G3BP2, ARHGAP23, TIMM23, TMED9, HMGB1, IGF2BP2, BRCA1, PRICKLE1, PRKCH, ISG20L2, CENPU, ENSA, CYP26A1, PRKAA1, IGFBP3, CHTF8, PPM1F, RAD54L, AIF1L, COL17A1, SNF8, GID8, CHST15, TMEM101, NSMCE4A, TIPE1, PLPP3, BMERB1, LARS2, CDC20, NDRG1, PRC1, YAP1, CEPT1, MTHFD2, LAMA5, THEM6, HMGB2, PECR, FLOT2, EP400, PRRG4, STMN1, MARCKS, DHCR24, EMP1, CCBE1, ITGA3, XPNPEP3, GDPD5, RBSN, TFDP1, GMNN, RPL34, PLEKHB2, SCHIP1, ADAM19, HDHD5, PDE6D, AHNAK, NUCKS1, ZNF483, EFHD2, HMOX1, DUSP19, CUBN, SDHAF2, PIM3, REXO4, MED19, TP53INP1, NUP188, MTBP, H1-0, HPF1, DDX51, F2R, ASAP3, PSMD12, B4GALT1, NDUFAF5, BTG1, UBQLN4, ABCF2, NEFH, MRPS7, RNFT2, DDX54, MAN1C1, HNRNPF, MEF2C, CTNNAL1, COA8, MXRA7, ABRAXAS1, POLR3K, PPP2R3A, CALM1, FN3KRP, PCYOX1L, GRK5, FST, ISY1, WDR54, RFC5, CNKSR3, AKR7A2, TROAP, UBP1, CD163L1, ZBTB8A, NR2F1, RNF144A, XRCC1, PIGW, SLC25A26, C2CD4B, CDCA3, CHMP4A, RGCC, SCARB2, MID1, FUS, PLSCR4, ARSD, TSTD1, ZNF394, TNPO3, POLA1, C6orf47, ZFP91, BTF3, ZNF573, DNMT1, GIMAP4, PAICS, TXLNA, GIMAP5, CABLES2, BRD7, BUB1B, COX20, MBNL1, SEMA4D, KCNMB4, SNRPD1, NUSAP1, GCN1, LGALS9, DUSP23, APOL2, MEGF6, MRPS10, TTC38, OSBPL3, PKIG, MSH6, GTSE1, PFAS, ENDOG, GABBR2, MAD2L1, JADE3, PSMD9, MCM3, PPFIBP2, PIP4K2C, PAQR8, ZNF69, TRAPPC2, ADCK2, NREP, RCN1, AP5S1, CCT6A, CCDC18, SNAP29, YAF2, PLCXD1, CDCA5, TOMM40, STIM2, VPS26A, DIAPH3, CMKLR2, RAD54B, ENPP4, MBOAT1, INSIG1, SEMA3E, CSRP2, MAP3K4, SLC38A1, NQO2, FERMT3, SH3BP5, CDRT4, RFC1, FSTL5, XPO5, FLRT2, GIMAP2, DACH1, SMIM12, CDO1, SLC25A39, ZNHIT3, SLF1, CREB3L2, RNASEH2A, MIS18BP1, REPIN1, USP13, FAM107B, INKA1, RASGRP3, CARD16, BMX, VAC14, RAB27A, MYH10, MARVELD2, LYRM7, THEM4, ATAD2, GCC1, NLRX1, CD99L2, DSN1, TPD52, AKAP13, GCNT1, SERBP1, RAB38, CYYR1, TDRD7, SLFN11, ID1, GLDC, ZMAT3, MCM6, ERC2, CENPN, LSM5, ABLIM1, ZNF395, G3BP1, XKR8, BCL2L2, HDAC6, THAP12, EXO5, CERS6, NCS1, BRI3BP, KLRG1, MTRF1, GINS3, HMGN2, PTPRF, DKC1, UBE2D4, POLE2, SULF2, GALM, B4GALT2, NEMP1, ARPC5L, ARHGAP20, SLC16A12, LRR1, EXO1, CSTF3, CXCL16, COL13A1, SMYD4, CCL2, CDCA7, POC1A, MYO7B, TOMM20, TNFRSF1B, ADAMTS1, MRPL49, PPP3CB, SUSD6, CMTM3, IKBKG, PHF19, AKTIP, PIGU, HABP4, EWSR1, NFIB, RFC3, SYNE3, RAPGEF3, RRP7A, BZW2, PLAC9, TOP2A, ZNF512B, FAM241A, DTL, RAF1, RPA1, FAM168B, GNL3L, ACSS1, SHE, HNRNPUL2, TOX, CELF2, HEG1, LEP, HNRNPD, HCFC1R1, ZNF787, ZFYVE19, POLE3, SMC2, SPIN4, KLF11, NME1, PHF20, MELK, GRAP, SAPCD2, ADAMTS9, MRPS18B, RHOJ, TOMM40L, ZDHHC13, ECHDC3, CORO1C, ICA1, TMEM140, TRMT5, RXRA, SLC30A3, CGGBP1, CNOT1, PIGX, HRAS, AKR7A3, ARL6IP6, TMEM216, ZBTB47, KIT, SLC2A9, QDPR, PTGS1, RUNDC1, PEMT, OSGEPL1, MPZL2, WSB1, RBM3, DLGAP5, SSRP1, NDE1, MT1F, CALCRL, MEPCE, CNNM3, CDK2, FDFT1, MRTO4, ZDHHC14, ADRB2, ACER3, SIPA1L2, CCDC28A, ZHX1, DHX37, DSCC1, F8A2, KCNK6, CENPM, CD93, SCD5, MRPL11, PBK, CHRNA5, CAVIN2, UNC119B, SYBU, CMSS1, MKRN1, PPFIBP1, MAT2A, PDXK, NSDHL, TRAM2, TSPAN18, PDLIM1, PALD1, FBXL7, EXOC6, MAGED2, DOP1B, ALDH1A2, RNF149, POFUT1, PTBP1, MTFR2, CHCHD3, CACTIN, SGO1, IQCC, LEMD2, SHROOM4, GRB10, SIK3, CDC50A, LFNG, MESP1, MGAT2, NUCLEOLIN, LANCL1, CCT5, PIMREG, ADGRF5, CD34, PHLDA1, UHRF1, LYAR, XRCC3, UBE2Q1, RELL1, LRRFIP1, BNIP3L, SLC25A51, SLC66A2, RNF141, LRRC58, NUDT2, BDNF, KHSRP, SLC15A3, NR2C2AP, TFF3, SPAG16, CNRIP1, NFKBIB, TAP2, SRF, LRRC1, SNRK, FBXO45, RPA3, DNAJC9, MINDY1, FAM43A, CLCC1, AKR1A1, HERC5, C5, MYO19, PBX2, HLA-DPA1, PAGR1, SMARCC2, ATF5, LSM3, ARHGAP19, BBS7, CPSF4, TSPAN17, EPSTI1, PLK4, GCA, IFITM1, LYVE1, SRSF3, LANCL2, PRTFDC1, LMOD3, HS2ST1, FAM221A, LIMCH1, SLC5A6, APEX2, KCNH6, COQ2, NNT, PRR11, RBM10, CABLES1, USP12, STAT2, KIF2C, ZMYND19, MIS18A, SP4, TSHZ1, MASTL, TBC1D4, TLL1, KDM3B, PSMG4, SH2D3C, PPP1R16B, PLCG2, MGP, TACC3, CDC25B, LHPP, ANGPT2, ACYP1, DAB2, PRRG1, YEATS2, PGAM5, HINT2, SLC25A24, PES1, TNFSF4, RAB3IL1, HEY1, KLHL29, RAPGEF1, PLLP, NSFL1C, SLC9A6, MBD4, RAD51AP1, DNALI1, FYCO1, C22orf39, CCNF, AK2, DDX5, PARP14, SWAP70, TRAPPC6A, OAS2, MSRA, ZMIZ1, GFM1, CRACDL, CMTR1, ACKR3, ALG6, WARS1, DNAJB4, CDC45, TRIM47, NUDC, FCAR, TRIM56, ZNF706, SUN2, TEAD4, ADSS2, ARHGDIA, PTBP2, BCAT1, FAM110D, TRIM25, SCRN1, FABP4, NT5DC3, PLEKHA6, IL3RA, PHF14, TNFSF10, SULT1B1, ZNF608, RAD54L2, CAND2, PARD6A, ADCY3, HTR2B, GFOD1, TXNRD1, CHRNA1, CCNE1, HELLS, PFKFB3, NOP53, P3H4, PALB2, CACNB3, EIF4A2, S1PR1, IGFBP4, OARD1, PRXL2B, CCNB1, DEF8, GATAD1, LIPA, SZRD1, NTAQ1, RASIP1, ARL17B, CXCL1, TCF4, HACD1, TEDC2, EMC8, SYT15, FOXO1, GIMAP6, CENPF, OCRL, FLI1, SACK1D, HPSE, C14orf132, USP1, SLC39A8, TARBP1, ABCA3, KLHDC8B, EIF2S2, ATP23, AGK, DCLRE1B, BTBD3, CEBPG, RAPGEF5, ARL4A, KLHDC4, JAG1, MAPRE2, FAM229B, ZNF22, TMEM170B, NAB1, SKA3, PAK1IP1, RFWD3, RAB11FIP5, ANGEL2, MRAP2, ABI3, WSCD1, CCNE2, HMGCS1, ZDHHC23, BUB3, JADE1, FAR1, PARP1, HJURP, DYNLT5, IVNS1ABP, ZBTB22, BRD9, CCL14, PRDX1, IFNAR1, PSEN2, RINL, KIF18A, ZNF318, LRMDA, SLC52A2, ZNF549, CEP41, SOX13, CCDC47, MCM8, DHRS11, ZNF423, KIFC1, LMNB2, OIP5, ARID4B, TGM2, TUBD1, GIMAP1, PRPF19, CDC14A, CHKA, BLTP2, SOCS2, LYRM1, DNASE1L3, MAP4K5, NSD2, AP1S2, RIPK1, ILRUN, ANKRD13A, PNMA2, ZNF577, KIF20A, SPC25, GAS2L3, ELAVL1, SGIP1, RBBP8, DLL1, CPSF6, SKA2, OXCT1, ANO2, AVPI1, DCK, NASP, PCYT2, USP14, ZNF438, KIF1C, THAP11, DTD1, DIDO1, KLHL28, FOXF1, ATPAF1, CDC25A, TRIM7, STK32B, NAV1, EPB41L2, ABHD17C, TTC32, UPF3B, AXIN2, FOXRED1, LAMP3, BID, PSRC1, POLR3H, RFC4, IL1R1, LMO2, SNAP47, GIMAP8, MS4A6A, LSM2, WDFY1, ACVRL1, DBT, CYP1A1, SENP5, CCNQ, CLEC1A, PUS7, HYI, IL33R, SHPK, PARP3, PLAC8, LGALS9B, PDCD5, PDK4, FAHD2B, APLN, ACAT2, FRY, CEACAM1, D2HGDH, KIF20B, DNAJC19, PIF1, UCK2, EEF1A1, B3GALNT2, YEATS4, EPHB1, CKAP2L, BIRC5, MDP1, DDX46, COBLL1, MBNL2, BMP4, AUNIP, QTRT2, BORA, PMPCA, SLC37A4, L2HGDH, MAP3K6, SAFB2, NCAPG, KLHL22, FAM89A, HMGCL, CHAF1A, TTI1, NT5C, RAC1, BCL2L1, EID2B, CHST7, HACD2, POLR1E, RAD51C, IRF1, POLR2I, DPH2, KPNB1, GJA4, HMMR, ELMOD1, NCOA7, PDCD7, FAM120A, IFNAR2, PARP9, PDE7B, SPRING1, MAP3K5, TXNIP, SMAD3, WDHD1, SSH3, TYRO3, MLLT6, COL3A1, CENPA, ARV1, APEX1, STAT1, EXOSC2, NIP7, GASK1B, CAPZA2, PKD1L1, CYB561D1, CASP1, SLC25A19, CREBL2, ZWILCH, LRRFIP2, PRXL2A, PHF2, TENT4A, HSPA12B, CHMP4B, RPL15, MNS1, C1orf216, GPN2, SSTR2, SGPL1, EMCN, CYB5B, SPRYD7, HDDC3, IFI27L1, BUB1, RAD51D, CCNB2, MRPL52, CAV1, AFAP1L1, METTL21A, MRPL57, GNPDA1, GABARAPL2, PHKA2, TCF20, RIPOR1, SERTAD4, PLS3, CENPP, ENOSF1, CEP95, TOP1MT, SHROOM2, GATD3, SMCO4, DMC1, HCFC1, PRIM1, ODF2, FAM124B, RRM1, RPRD1B, MYCN, RIMKLB, NBEAL2, CDT1, FAM111A, ZWINT, NFKB1, ABCA6, LIX1L, DBNDD2, RAB28, C1orf174, ARHGAP28, HNRNPDL, MAP3K20, NUF2, PLEKHG1, LRRC20, ASB9

Column: srep35815-s3.xls-miR-4763-5p_Summary-VI_Predicted_targets_both_repressed_1_5-fold_by_miRNA_over-expression_in_HUVECs_and_differentially_expressed_in_PMBCs
Caption: Supplementary Excel File 2 (Dataset 2)
Genes (41): ARHGAP30, BNIP3L, PSIP1, RFC5, IRF1, LYRM1, SUV39H1, RPL7L1, ZNF318, IGF2BP2, AGK, PAQR4, DPYSL2, CBY1, NOTCH4, POFUT1, SNAP47, UBE2Q1, GFM1, PSMG4, APOL3, GATD3, ANKS1A, GMPR2, SUMF2, ZNF207, NRBP2, PTGES2, HMGCS1, RFWD3, CYB561D1, SNRNP27, FOXRED1, SH2D3C, PRDX1, NDRG1, CGGBP1, MKRN1, ARL1, TCF20, ZNHIT3

Column: srep35815-s3.xls-miR-4763-5p_Summary-VII_Predicted_targets_repressed_1_5-fold_by_miRNA_over-expression_in_HUVECs_differentially_expressed_in_PMBCs_and_within_IPA_gene_set
Caption: Supplementary Excel File 2 (Dataset 2)
Genes (8): NOTCH4, ZNF207, PRDX1, CBY1, BNIP3L, APOL3, IRF1, DPYSL2
